Gene lists read by software from the paper's tables and supplementary files (Rummagene). Names were converted to human gene symbols, whatever the organism studied; row order is not kept.

Genes (253): ADAM17, ADORA2B, AKR1A1, ALG2, APOA1, ARL6, ARL6IP5, ATF4, AXIN2, AZI2, BGLAP, BMP2, BMP4, BMP6, BRCA1, CAPN1, CASR, CAST, CCR5, CD1D, CD40, CD40LG, CD47, CD59, CD6, CD9, CDKN2A, CDON, CEBPA, CHAD, CHUK, CIITA, CLCN7, COL1A2, COMMD3-BMI1, CREBBP, CSF1, CSF1R, CSF3R, CST5, CTLA4, CTNNB1, CTSC, CTSK, CTSS, CXCL16, CXCR5, CYP1B1, CYP26B1, DACT1, DCSTAMP, DDR1, DGCR8, DICER1, DIO2, DKK1, DKK3, DLX5, DVL3, E2F4, EFEMP1, EFNB1, EFNB2, EGFR, EGLN1, ENPP1, EPO, ERBB2, ERCC2, ERF, F2RL1, FAS, FBN1, FCER1G, FCGR2A, FCGR2B, FHL2, FLNA, FMOD, FOS, FOXO1, FZD8, GABBR1, GATA3, GBA1, GDF5, GHR, GLCE, GREM1, GSN, GZMA, HAPLN1, HDAC7, HEY1, HIF1A, HLA-A, HLA-DQB1, HLA-DRB5, HMOX1, HOXA3, HOXB2, HOXB3, HOXC6, HSD11B2, HYAL1, IBSP, ID1, IFNAR1, IFNG, IFNGR1, IFRD1, IGF1, IKBKB, IL21R, IL6ST, IL7, INPP4B, INPP5D, IRF8, IRF9, IRS1, ITCH, ITGB2, ITGB3, JDP2, JUN, KIF7, KLF5, KMT2A, L1CAM, LAMP1, LGALS9B, LGR4, LHX6, LIFR, LIMA1, LIN28A, LMBR1, LRP5, LRRK1, LYN, MAFB, MAP2K3, MAPK11, MATN1, MCPH1, MERTK, MMP9, MN1, MSI1, MTF1, MTOR, NAMPT, NCK2, NDST2, NFATC2, NFKB1, NFKB2, NKX3-2, NME5, NOD2, NOS2, NOS3, NOTCH1, NPY1R, NPY2R, NRP1, NTN1, OSCAR, OTX2, P2RY6, P3H1, PAX5, PBX1, PCGF2, PCSK6, PDGFRA, PGF, PHC2, PIK3CG, PITX2, PLAU, PLCG2, PLXND1, POSTN, POU3F3, PPARG, PPIB, PRDM1, PRLR, PRRX1, PRRX2, PTK2B, PTPN11, PYCARD, RAG2, RBL1, RBPJ, RCAN2, RELB, RGS10, RIPPLY2, RSPO2, RUNX2, S1PR2, SBDS, SBNO2, SEMA3A, SEMA4D, SFRP1, SFRP2, SIRT1, SIX1, SLC39A8, SLC4A2, SLC4A7, SLFN12L, SMAD4, SMAD6, SMO, SOSTDC1, SP7, SRC, STAT3, STAT6, SULF2, TBX1, TCF12, TEK, TGFBR2, THRA, THRB, TMEM119, TNC, TNF, TNFRSF11B, TNFSF10, TNFSF11, TRAF3IP2, TRAF6, TREM2, TRPV5, TSPAN5, TWIST1, TYROBP, UCN, VNN1, WNT1, WNT9A, WWTR1, ZBP1, ZMPSTE24, ZNF521
Column: JBM4-6-e10579-s005.xlsx-Common_Skeletal_Ontology_Set-Molecule_Name
Caption: clusters. The entire data set generated from this analysis is presented in Supplemental Table **S4**  Table S4. Complete Data Set for Gene Expression Data Used for EPEM Algorithm Cluster TablesSheet one contains mean values across all time and unlogged values for male and female groups and the unlogged expression ratio between males and females. Sheet two contains the male‐to‐female cluster comparisons aligned to the cross tabulation between clusters. Gene entrez ID, gene symbol, and gene description are included with mean age sex group values. Sheet 2 and sheet 3 contain the concordant and discordant genes groups. Gene entrez ID, gene symbol, mean age and sex group values, mean values across all time and unlogged values for male and females groups, and the unlogged expression ratio between males and females are presented. Sheet 4 contains skeletal‐associated gene ontologies used in the manual annotation of the discordant and concordant gene sets used for secondary ontology assessments  Click here for additional data file

Genes (417): ACKR1, ACVR2B, ADAMTS2, ADIPOQ, ADRB2, AGTR2, AKAP11, ALOX5, ALPL, ALX1, ALX4, ANKH, ANXA1, AP3B1, APC, APLN, ARHGAP1, ASPA, ATG7, ATP6AP1, ATP6V0D2, BCL2, BCL6, BGLAP, BGN, BMAL1, BMP1, BMP2K, BMP3, BMP7, BMP8A, BMPER, BMPR1B, C2, C3AR1, CALCR, CAMK2D, CAMK4, CARTPT, CASP1, CAV1, CBFB, CCR2, CCR6, CD180, CD19, CD200R1, CD22, CD28, CD300LF, CD44, CD68, CDK20, CDO1, CDX1, CDX2, CDX4, CHKB, CHPF, CLDN18, CLEC3B, CLEC4A, CLEC4D, CNR2, COL12A1, COL2A1, CR2, CREB1, CREB3L1, CRK, CRKL, CRTAP, CSGALNACT2, CTHRC1, CTSG, CXCL12, CXCL6, CXCR2, CXXC5, CYP1A2, DCHS1, DDR2, DEF8, DLK1, DLL1, DLL3, DMRT2, DNAAF4, DUSP2, DYNLL1, ECM1, EDN1, EFEMP2, EGF, EIF2AK3, ELN, EMX2, EN1, EPB41, EPHA2, EPHB2, EPHB3, ESR1, ESR2, EVC2, EXT1, FARP2, FASLG, FBLIM1, FBN2, FCGR1A, FFAR1, FGF10, FGF18, FGF21, FGF23, FGF3, FGFR1, FGFR2, FGFR3, FLT3, FNDC5, FOSL2, FOXF2, FOXI1, FOXI3, FPR2, FREM1, FSTL1, FZD9, G6PC1, GAB2, GAS1, GC, GCM2, GDF11, GDF6, GGT1, GJA1, GLI2, GNAQ, GNPTAB, GPNMB, GPR55, GPR87, GRK2, GSC, GSK3B, GSX1, H3-3B, HAND2, HCK, HDAC8, HDC, HELLS, HES7, HIVEP2, HLA-DQA1, HLA-DRA, HMX3, HOXA1, HOXA11, HOXA13, HOXA2, HOXA4, HOXA5, HOXA6, HOXB13, HOXB5, HOXB6, HOXB7, HOXB9, HOXC11, HOXC13, HOXC4, HOXC9, HOXD10, HOXD12, HOXD3, HOXD4, HOXD9, HS6ST1, HSD11B1, HTR1B, HTR2B, HTR4, HYAL2, IAPP, ICOS, IFI16, IFIH1, IFT88, IGF1R, IGF2, IGFALS, IGFBP4, IGFBP7, IHH, IL12B, IL17RA, IL18, IL1B, IL20RA, IL2RB, IL6, INPP5E, INSR, IRAK3, ITGA10, ITGA11, ITGAM, ITGB1, JAK2, JAM2, JUND, KCNQ1, KHDRBS1, KL, KREMEN1, KREMEN2, KSR1, LIF, LMX1B, LOC102723475, LRP4, LTB, LTBP3, MAP3K14, MAP3K2, MAPK3, MATN3, MDFI, MDK, MEF2C, MEGF8, MEOX1, MEPE, MESP2, MFGE8, MGAT2, MGP, MITF, MMP13, MMP14, MMP16, MS4A7, MSGN1, MSX1, MSX2, MYF5, MYF6, MYOD1, MYOG, NAB1, NAB2, NCOA1, NCOA2, NDST1, NEIL1, NFATC4, NFIX, NLRP3, NOCT, NOS1, NPPC, NPR2, NPR3, NR3C1, NRARP, OSTM1, OTX1, P3H4, PAPPA2, PAX1, PAX2, PAX3, PAX9, PCOLCE, PCSK5, PDCD6IP, PDGFC, PER1, PER2, PFN1, PGR, PHC1, PHEX, PHLPP1, PIAS3, PIGA, PILRA, PITX1, PKD1, PKP2, PLA2G4A, PLA2G6, PLEKHM1, PLEKHO1, POU3F4, POU4F3, PPARD, PPP3CA, PRKAA1, PRKCA, PRKG2, PSEN1, PSTPIP2, PTAFR, PTEN, PTGER2, PTGER4, PTH, PTH1R, PTHLH, PTPRC, PTPRE, PYY, RAG1, RAPGEF4, RARB, RASSF2, RFNG, RGMA, RIMS1, RIMS2, ROR2, RPS6KA3, SATB2, SC5D, SCIN, SCUBE2, SCX, SFRP4, SH2D1A, SH3BP2, SH3PXD2B, SHARPIN, SHH, SHOX2, SIM2, SIN3B, SLC30A5, SLC34A1, SLC39A13, SLC39A14, SLC4A4, SLFN5, SMAD2, SMPD3, SNX10, SOD3, SOST, SOX11, SOX4, SOX5, SP8, SPARC, SPP1, SPRED2, STAT1, STAT4, STING1, SUCO, SULF1, TAP1, TASP1, TBC1D10C, TBX21, TBX3, TCF15, TCF4, TCIRG1, TEAD2, TERT, TFAP2A, TFPI, TGFB1, TGFB2, THBS3, TIA1, TLR4, TM7SF2, TMEM178A, TNFAIP3, TNFAIP6, TNFRSF18, TNFRSF1A, TNFRSF4, TNFSF12, TNFSF13B, TP63, TP73, TRAF4, TRPM6, TRPS1, TSC22D3, TXLNG, UNCX, USP1, VDR, VEGFA, VSIG4, WAS, WFIKKN1, WFIKKN2, WIPF1, WNT16, WNT3A, WNT7A, WRN, WWP1, XRCC5, YES1, ZBTB16, ZFP36, ZIC3, ZIC5
Column: JBM4-6-e10579-s005.xlsx-Discordant_Skeletal_Ontology_Se-Molecule_Name

Genes (12): CTSK, CXCL16, DACT1, IBSP, IRS1, LIFR, OSCAR, PLAU, POSTN, SFRP2, TNC, TREM2
Column: JBM4-6-e10579.nxml--Unnamed_1
Caption: and 705 skeletal‐associated genes that are temporally expressed in a sex‐specific manner. (Supplemental Table S**4**)  Sex‐Specificity in the Transcriptome, Restricted to Gene Ontologies Associated With Skeletal FunctionMolecule nameH19IBSPLIFRPLAUSFRP2POSTNDACT1CXCL16DC StampTREM2OSCARCTSKTNCIRS1

Paper: PMC8861981
